Paper: PMC10760452
Gene lists read by software from the paper's tables and supplementary files (Rummagene). Names were converted to human gene symbols, whatever the organism studied; row order is not kept.

Column: Supplemental_Tables.xlsx-Supplemental_Table_1-Supplemental_Table_1_DAPs_and_histones_included_in_this_study_their_classification_and_their_locations_for_download_or_access
Caption: others from the ENCODE portal for 479 (53.5%) of these 895 TFs (see Methods) (**Supplemental Table 1**)
Genes (676): ADNP, AFF1, AFF4, AGO1, AGO2, AHDC1, AHR, AKAP8, AKNA, ARID3A, ARID4A, ARID4B, ARID5B, ARNT, ASH2L, ATAD3A, ATF1, ATF2, ATF3, ATF4, ATF5, ATF6, ATF7, ATM, ATRX, BAZ2A, BCL3, BCL6, BCLAF1, BHLHE40, BMAL1, BRCA1, BRD4, CAMTA1, CAMTA2, CBFB, CBX2, CBX5, CCAR2, CEBPA, CEBPB, CEBPD, CEBPG, CEBPZ, CENPX, CERS6, CHD2, CHD4, CREB1, CREB3, CREM, CTCF, DBP, DDIT3, DLX6, DMAP1, DMTF1, DNMT1, DNMT3B, DPF1, DPF2, DR1, DRAP1, DZIP1, E2F1, E2F2, E2F4, E2F5, E2F7, E2F8, E4F1, EBF1, EEA1, EED, EGR1, EHMT2, ELF1, ELF3, ELF4, ELK1, ELK3, ELK4, EP300, ERF, ESRRA, ETS1, ETV4, ETV5, ETV6, EZH2, FIP1L1, FOSL1, FOSL2, FOXA1, FOXA2, FOXA3, FOXC1, FOXJ3, FOXK1, FOXK2, FOXM1, FOXO1, FOXO4, FOXP1, FOXP4, FUBP1, FUBP3, FUS, GABPA, GABPB1, GATA2, GATA4, GATAD1, GATAD2A, GFI1, GLI4, GLMP, GLYR1, GMEB1, GMEB2, GPBP1L1, GPN1, GTF2F1, GTF3A, GZF1, HBP1, HCFC1, HDAC1, HDAC2, HDAC6, HES4, HES6, HHEX, HIC2, HINFP, HIVEP1, HLF, HMG20A, HMG20B, HMGA1, HMGN3, HMGXB3, HMGXB4, HNF1A, HNF1B, HNF4A, HNF4G, HNRNPH1, HNRNPK, HNRNPL, HNRNPLL, HNRNPUL1, HOMEZ, HOXA3, HOXA5, HOXD1, HSF2, HSF4, IKZF1, IKZF4, IKZF5, IRF1, IRF2, IRF3, IRF5, ISL2, ISX, JRK, JUN, JUND, KAT2B, KAT6A, KAT7, KAT8, KDM1A, KDM2A, KDM3A, KDM4B, KDM5A, KDM5B, KDM6A, KLF11, KLF12, KLF13, KLF15, KLF16, KLF6, KLF9, KMT2A, KMT2B, KRABD5, L3MBTL4, LBX2, LCOR, LCORL, LHX6, LIN54, LRRFIP1, MAF1, MAFF, MAFG, MAFK, MATR3, MAX, MAZ, MBD1, MBD4, MED1, MED12, MED13, MED13L, MEF2A, MEF2D, MEIS1, MEIS2, MGA, MIER2, MIER3, MIXL1, MLLT10, MLX, MLXIP, MNT, MNX1, MTA1, MTA3, MTF1, MTF2, MXD1, MXD3, MXD4, MXI1, MYBL2, MYC, MYNN, MYRF, MZF1, NAIF1, NBN, NCOA1, NCOA2, NCOA5, NCOR1, NFAT5, NFATC3, NFE2, NFE2L1, NFE2L2, NFIA, NFIB, NFIC, NFIL3, NFKB2, NFKBIZ, NFRKB, NFYA, NFYB, NFYC, NKX3-1, NONO, NPAS2, NR0B2, NR1H2, NR2C2, NR2F1, NR2F2, NR2F6, NR3C1, NR5A1, NRF1, NRL, OBI1, ONECUT1, ONECUT2, PAF1, PATZ1, PAWR, PAX8, PAXIP1, PBX2, PBX3, PCBP1, PCBP2, PEG3, PHB2, PHF20, PHF21A, PHF8, PHTF1, PITX1, PLRG1, PLSCR1, POGZ, POLR2A, POLR2G, POU2F1, PPARG, PRDM10, PRDM15, PRDM4, PREB, PRMT5, PRPF4, PTBP1, RAD21, RAD51, RARA, RARG, RBAK, RBFOX2, RBM22, RBM39, RBPJ, RCOR1, RCOR2, RCOR3, RELA, RERE, REST, REV3L, RFX1, RFX3, RFX5, RFXANK, RFXAP, RNF2, RORA, RREB1, RXRA, RXRB, SAFB2, SALL1, SALL2, SAP130, SATB2, SCMH1, SETDB1, SFPQ, SIN3A, SIN3B, SIX1, SIX4, SIX5, SKI, SLC30A9, SMAD1, SMAD3, SMAD4, SMAD7, SMAD9, SMARCC2, SMARCE1, SMC3, SNAI1, SNAPC4, SNRNP70, SOX13, SOX18, SOX5, SOX6, SP1, SP110, SP140L, SP2, SP5, SPEN, SRF, SRSF1, SRSF4, SRSF9, SRY, SSRP1, STAG1, STAT5A, STAT5B, STAT6, SUZ12, SYNCRIP, TAF1, TAF15, TARDBP, TBL1XR1, TBP, TBX2, TBX3, TCF12, TCF3, TCF7, TCF7L2, TEAD1, TEAD2, TEAD3, TEAD4, TEF, TFAP4, TFDP1, TFDP2, TFE3, TGIF2, THAP1, THAP11, THAP8, THAP9, THRA, THRB, TIGD3, TIGD6, TOE1, TP53, TRAFD1, TRIM22, TRIM24, TSC22D2, TTF1, TUT4, U2AF1, U2AF2, UBTF, USF1, USF2, USF3, WIZ, XBP1, XRCC5, YBX1, YBX3, YEATS2, YEATS4, ZBED11, ZBED4, ZBED5, ZBTB1, ZBTB10, ZBTB12, ZBTB14, ZBTB21, ZBTB22, ZBTB24, ZBTB25, ZBTB26, ZBTB3, ZBTB33, ZBTB37, ZBTB38, ZBTB39, ZBTB4, ZBTB40, ZBTB42, ZBTB43, ZBTB44, ZBTB46, ZBTB47, ZBTB49, ZBTB7A, ZBTB7B, ZBTB8A, ZC3H4, ZC3H8, ZFAT, ZFHX3, ZFP1, ZFP14, ZFP36, ZFP36L2, ZFP37, ZFP41, ZFP62, ZFP64, ZFP82, ZFP90, ZFP91, ZFX, ZFY, ZGLP1, ZGPAT, ZHX2, ZHX3, ZIK1, ZIM2, ZKSCAN1, ZKSCAN5, ZKSCAN8, ZMAT3, ZMAT5, ZMYM2, ZMYM3, ZMYM4, ZNF10, ZNF101, ZNF12, ZNF121, ZNF124, ZNF138, ZNF140, ZNF142, ZNF143, ZNF148, ZNF160, ZNF17, ZNF18, ZNF180, ZNF20, ZNF205, ZNF207, ZNF217, ZNF219, ZNF222, ZNF224, ZNF225, ZNF230, ZNF232, ZNF234, ZNF235, ZNF24, ZNF25, ZNF251, ZNF256, ZNF260, ZNF263, ZNF264, ZNF274, ZNF275, ZNF276, ZNF280B, ZNF280C, ZNF280D, ZNF281, ZNF282, ZNF284, ZNF296, ZNF3, ZNF30, ZNF317, ZNF318, ZNF326, ZNF329, ZNF331, ZNF333, ZNF334, ZNF335, ZNF337, ZNF33A, ZNF33B, ZNF34, ZNF343, ZNF350, ZNF362, ZNF367, ZNF382, ZNF383, ZNF384, ZNF407, ZNF414, ZNF430, ZNF431, ZNF432, ZNF439, ZNF44, ZNF441, ZNF446, ZNF45, ZNF451, ZNF460, ZNF48, ZNF483, ZNF484, ZNF485, ZNF490, ZNF501, ZNF503, ZNF510, ZNF511, ZNF512, ZNF512B, ZNF513, ZNF526, ZNF528, ZNF529, ZNF530, ZNF543, ZNF544, ZNF546, ZNF547, ZNF548, ZNF549, ZNF550, ZNF552, ZNF556, ZNF557, ZNF558, ZNF559, ZNF569, ZNF570, ZNF571, ZNF572, ZNF574, ZNF576, ZNF577, ZNF580, ZNF593, ZNF597, ZNF598, ZNF607, ZNF608, ZNF609, ZNF614, ZNF615, ZNF616, ZNF619, ZNF629, ZNF639, ZNF644, ZNF646, ZNF652, ZNF660, ZNF669, ZNF674, ZNF678, ZNF687, ZNF688, ZNF691, ZNF697, ZNF7, ZNF701, ZNF703, ZNF704, ZNF707, ZNF709, ZNF710, ZNF713, ZNF737, ZNF74, ZNF740, ZNF746, ZNF747, ZNF75D, ZNF761, ZNF766, ZNF768, ZNF770, ZNF772, ZNF773, ZNF775, ZNF776, ZNF777, ZNF778, ZNF782, ZNF783, ZNF784, ZNF786, ZNF790, ZNF792, ZNF800, ZNF816, ZNF827, ZNF83, ZNF839, ZNF85, ZNF850, ZNF853, ZNF865, ZNF875, ZNF879, ZNF883, ZNF891, ZSCAN12, ZSCAN20, ZSCAN22, ZSCAN25, ZSCAN29, ZSCAN30, ZSCAN31, ZSCAN9, ZUP1, ZXDC, ZZZ3

Column: Supplemental_Tables.xlsx-Supplemental_Table_15-Supplemental_Table_15_Paired_t-test_p-values_associated_with_Supplemental_Figure_20
Caption: others from the ENCODE portal for 479 (53.5%) of these 895 TFs (see Methods) (**Supplemental Table 1**)
Genes (71): AHR, ASH2L, ATF7, CEBPA, CEBPB, CEBPG, CREB1, CTCF, DRAP1, E2F4, E2F8, EGR1, FOSL1, FOXA2, HIC2, HLF, HMG20B, HNF4A, HNRNPK, HOXA3, JUND, KMT2A, KMT2B, LIN54, MAFF, MAFK, MAZ, MGA, MYRF, NFIL3, ONECUT1, PATZ1, PHF20, POU2F1, RBM22, RELA, REST, RFX1, RFX3, RREB1, SALL1, SCMH1, TBX2, TF, TFAP4, THAP11, TIGD3, TTF1, WIZ, YBX3, ZBTB12, ZBTB24, ZBTB40, ZBTB49, ZFP14, ZFP41, ZFP91, ZFX, ZFY, ZGPAT, ZKSCAN8, ZNF121, ZNF140, ZNF334, ZNF501, ZNF574, ZNF660, ZNF687, ZNF770, ZNF773, ZNF800

Column: Supplemental_Tables.xlsx-Supplemental_Table_16-Supplemental_Table_16_Significance_t-test_p-values_of_comparisons_for_Figure_2D_and_Supplemental_Figures_22_and_23
Caption: others from the ENCODE portal for 479 (53.5%) of these 895 TFs (see Methods) (**Supplemental Table 1**)
Genes (13): AHR, ATF1, CEBPG, FOSL2, MYC, NFYC, NRF1, REST, RREB1, ZFP14, ZNF317, ZNF331, ZNF660
